Source: Rummagene, which extracts columns of genes from supplementary tables. Genes are given as human symbols even where the study used another organism, and not in the table's order.

Genes (12): CD69, BMP2, EFNB2, GPSM3, C5AR2, C5AR1, IL6, S1PR1, P2RX7, TGFB2, IL10, MMP13
Column: JIR2018-1928405.nxml--Genes
Caption: with reported involvement in human rheumatoid arthritis and in animal models, are shown in **Table 1**  Genes involved with human RA and experimental arthritis models, up- and downregulated in AIRmax mice after pristane injection (n = 5 per group). Significant fold change (FC) was calculated using one-way ANOVA, with FDR < 0.05MMP13C5AR1P2RX7GPSM3C5AR2S1PR1IL-10BMP2CD69EFNB2IL-6TGFB2

Paper: PMC6311868
